Gene lists read by software from the paper's tables and supplementary files (Rummagene). Names were converted to human gene symbols, whatever the organism studied; row order is not kept.

Genes (7): ARRB1, BTN3A2, COL13A1, DIRAS2, DSN1, NRAP, ZWINT
Column: 204_2016_1668_MOESM3_ESM.xlsx-miR-187-3p-Unnamed_1
Caption: Supplementary material 3 (XLSX 401 kb)

Genes (2444): A1CF, AADAC, AADACL2, AAGAB, AAR2, AASS, ABCA13, ABCA2, ABCB5, ABCD3, ABHD17B, ABI3BP, ACER3, ACIN1, ACOT7, ACOX2, ACP6, ACSF2, ACSL4, ACSM2A, ACSM2B, ACSM3, ACTG2, ACTN1, ACTRT3, ACVR1, ACVR1C, ADA2, ADAD1, ADAM12, ADAM18, ADAM29, ADAM9, ADAMTS10, ADAMTS18, ADAMTS6, ADAMTS8, ADCY1, ADCY2, ADCY6, ADD3, ADGRB3, ADGRF1, ADGRF3, ADGRF5, ADGRL1, ADGRL2, ADH4, ADH5, ADH6, ADNP2, ADRA2C, ADRM1, ADSL, ADSS2, ADTRP, AEBP2, AFF1, AFF3, AFG1L, AFG2A, AGA, AGER, AGO1, AGPAT4, AGPAT5, AGTRAP, AGXT2, AHCYL1, AHSA1, AIP, AJUBA, AK2, AKAP14, AKAP6, AKAP7, AKAP8, ALAS1, ALB, ALDH1A1, ALDH1A3, ALDH1B1, ALDH3A2, ALDH6A1, ALDOA, ALG11, ALG13, ALG8, ALG9, ALOX15B, AMN1, AMT, ANAPC15, ANG, ANK3, ANKAR, ANKFY1, ANKRD12, ANKRD13C, ANKRD36, ANKRD36B, ANKRD44, ANKRD45, ANKRD55, ANKRD6, ANLN, ANP32B, ANP32D, ANXA11, AOPEP, AP3S1, APBA2, APC, APC2, APOBEC3H, APRT, AQP9, ARAF, ARAP3, ARB2A, ARCN1, AREL1, ARF4, ARFIP1, ARHGAP10, ARHGAP11A, ARHGAP12, ARHGAP15, ARHGAP17, ARHGAP18, ARHGAP21, ARHGAP24, ARHGAP36, ARHGAP6, ARHGDIA, ARHGEF12, ARHGEF3, ARHGEF33, ARHGEF37, ARHGEF7, ARID2, ARL14, ARL9, ARLN, ARMC1, ARMCX1, ARMCX5, ARMCX5-GPRASP2, ARMS2, ARPC3, ARPC5L, ARPP21, ARRDC3, ARSF, ARSJ, ART3, AS3MT, ASAP1, ASB18, ASB5, ASB6, ASB9, ASH1L, ASPH, ASPN, ATAT1, ATE1, ATF6, ATF7, ATF7IP, ATG10, ATOH7, ATOSB, ATP10D, ATP11C, ATP13A3, ATP1A1, ATP1A2, ATP1A4, ATP2B4, ATP4B, ATP5IF1, ATP5MC1, ATP5MC3, ATP5MG, ATP6V1D, ATP6V1E2, ATP7A, ATP9B, ATPAF2, ATPSCKMT, ATR, ATRIP, ATRX, ATXN3L, ATXN7, AUH, AURKA, AVPI1, AXL, B3GALNT1, B3GALT1, B3GALT2, B3GALT6, B3GAT2, B4GALNT1, BABAM1, BACH1, BAG5, BARD1, BCAP29, BCAS4, BCAT2, BCL10, BCL11A, BCL2L10, BCL2L12, BCL2L13, BCL2L15, BDH2, BDP1, BEST3, BICRAL, BIVM, BIVM-ERCC5, BMAL1, BMAL2, BMP2K, BMP5, BMPR1A, BNC1, BOD1L1, BOD1L2, BOLA2, BORCS5, BORCS8, BPNT1, BPY2, BPY2B, BPY2C, BRAF, BRD4, BRINP3, BRMS1L, BRS3, BST1, BTG3, BTLA, BTN1A1, BTRC, C10orf120, C11orf91, C12orf60, C17orf75, C19orf25, C1QTNF7, C1QTNF9, C1QTNF9B, C1orf174, C1orf210, C2, C20orf96, C22orf42, C3orf38, C4A, C4B, C5orf22, C5orf47, C5orf63, C6orf62, C7orf33, C8A, CAB39L, CABP1, CABYR, CACNA1E, CACNA2D1, CACNB2, CACNB4, CADM1, CADPS2, CAGE1, CALB1, CALCRL, CALD1, CALML4, CALN1, CAMSAP2, CAND1, CANX, CAPN1, CAPN5, CARD16, CARF, CARHSP1, CARMIL1, CARTPT, CASP9, CASZ1, CBARP, CBFA2T3, CBLN2, CBR4, CBX5, CC2D2B, CCDC146, CCDC149, CCDC152, CCDC174, CCDC177, CCDC181, CCDC190, CCDC28A, CCDC32, CCDC59, CCDC81, CCDC88A, CCDC92, CCL15, CCL3, CCL3L1, CCL3L3, CCL5, CCNB3, CCNC, CCNJ, CCNL2, CCNY, CCR5, CCR9, CCSER1, CCSER2, CCT7, CD160, CD180, CD1A, CD1D, CD209, CD226, CD2AP, CD300A, CD36, CD53, CD72, CD79B, CD96, CD99, CDC27, CDC37, CDC37L1, CDC42BPG, CDC42EP1, CDC42EP5, CDC50B, CDC73, CDH12, CDIN1, CDK1, CDKN1C, CDKN2A, CDKN2B, CDKN2C, CDV3, CEACAM1, CEACAM3, CEACAM7, CEBPA, CEL, CELF6, CENPN, CENPP, CENPQ, CENPS-CORT, CENPU, CEP112, CEP128, CEP170, CEP170B, CEP19, CEP250, CEP290, CEP43, CEP63, CEP83, CEP89, CEP97, CEPT1, CERS5, CETN1, CETN3, CFAP210, CFAP251, CFAP418, CFAP61, CFL1, CGNL1, CGREF1, CHAMP1, CHCHD3, CHCHD4, CHIC2, CHMP1A, CHMP1B, CHMP2B, CHMP7, CHN1, CHODL, CHPF2, CHRM5, CHRNA4, CHST5, CIAPIN1, CIBAR1, CIPC, CIZ1, CLCN2, CLCN5, CLDN15, CLDN16, CLDN18, CLDN20, CLEC4D, CLEC4G, CLEC5A, CLIC1, CLIC4, CLIC6, CLIP4, CLNS1A, CLOCK, CLPTM1L, CLTCL1, CLXN, CMKLR2, CMTM7, CMYA5, CNBD2, CNDP1, CNGA3, CNKSR1, CNKSR2, CNMD, CNOT6L, CNPY1, CNPY2, CNST, CNTLN, CNTN1, CNTN4, CNTN6, CNTNAP4, CNTRL, COBLL1, COG1, COL13A1, COL25A1, COL4A1, COL4A4, COL5A1, COMMD5, COMMD8, COPS5, COPZ2, COQ5, CORO1C, COTL1, COX4I1, COX6A2, COX6C, COX7B, CPNE1, CRB1, CREB1, CREB3L1, CREM, CRISP1, CRISP3, CRISPLD2, CRNKL1, CRYBA2, CRYGA, CRYGB, CRYGS, CRYZ, CSF2RA, CSMD3, CSN3, CSNK1D, CSNK2A2, CSRP3, CST11, CST8, CTDP1, CTDSP2, CTNS, CTRB1, CTSD, CTTN, CTTNBP2NL, CTXN3, CUBN, CUL1, CUTA, CUZD1, CWC27, CXCL17, CXorf66, CYB561, CYB5R4, CYP1B1, CYP20A1, CYP51A1, CYP8B1, CYRIB, DAAM1, DAB1, DAB2IP, DACH1, DACT1, DAPL1, DAW1, DAZAP2, DBT, DCAF15, DCBLD1, DCC, DCDC1, DCHS2, DCN, DCP1A, DCTD, DCTN6, DCUN1D1, DCUN1D3, DDB1, DDI2, DDX27, DDX42, DDX46, DDX55, DDX60L, DEAF1, DECR1, DEFB124, DEFB132, DEMA1, DENND10, DENND1A, DENND1B, DENND2B, DENND2C, DENND5B, DENND6A, DENR, DEPDC4, DEUP1, DGKH, DHRS2, DHX15, DHX29, DHX33, DHX35, DHX36, DIAPH2, DIAPH3, DICER1, DIO1, DIP2B, DIP2C, DIPK1A, DIPK2A, DISC1, DKC1, DKK2, DKK4, DLEU7, DLGAP4, DMP1, DMPK, DMRT3, DMXL1, DNAAF11, DNAAF6, DNAI2, DNAI4, DNAJB6, DNAJB9, DNAJC10, DNAJC15, DNAJC24, DNAJC27, DND1, DNER, DOCK11, DOCK7, DOCK9, DOK3, DOK4, DOK5, DPH7, DPP4, DPT, DPY19L2, DQX1, DR1, DRC1, DRC12, DRC2, DRC3, DRC7, DSC1, DSCAM, DSG2, DSG3, DSG4, DTHD1, DTNBP1, DTX3L, DUSP15, DUSP22, DYNC1LI2, DYNC2H1, DYNLT3, DYNLT4, DYRK3, DYSF, EAF2, EAPP, EBF1, EBF3, EBLN2, EDARADD, EDNRB, EEFSEC, EFCAB14, EFCC1, EFNB2, EFS, EFTUD2, EGLN1, EGR3, EID2B, EIF4A1, EIF4ENIF1, EIF5, ELAVL2, ELAVL4, ELK3, ELL, ELMO1, ELMO2, ELOVL6, ELP2, ELP6, EMB, EMILIN2, ENDOV, ENO4, ENOSF1, ENPEP, ENPP3, ENPP4, ENPP5, ENY2, EOMES, EPAS1, EPB41L5, EPDR1, EPG5, EPHA4, EPHA6, EPHB1, EPHX3, EPM2A, EPN3, EPPIN, EPPIN-WFDC6, ERAP1, ERCC6, ERCC6L2, ERI1, ERI2, ERVMER34-1, ERVW-1, ESRRB, ESYT1, ESYT2, EVA1A, EXOC3, EXOC4, EXOC5, EXOC8, EXOSC1, EXOSC9, FAAH2, FAF1, FAM111A, FAM133A, FAM133B, FAM13A, FAM13C, FAM149B1, FAM162B, FAM167A, FAM168B, FAM171A1, FAM177A1, FAM184B, FAM204A, FAM216A, FAM234B, FAM43A, FAM78A, FAM89A, FAM89B, FAM91A1, FAM9C, FAR2, FARP2, FARSB, FASTKD2, FASTKD3, FATE1, FBLN1, FBXO15, FBXO21, FBXO24, FBXO25, FBXO27, FBXO32, FBXO43, FBXO8, FBXW2, FCAR, FCER1A, FCGR1A, FDX1, FDXACB1, FERRY3, FEV, FGA, FGD3, FGF19, FGF21, FGF9, FGFR1OP2, FHIP1A, FHIP1B, FHIP2A, FHL1, FIGN, FILIP1, FKBP3, FKBP7, FLG, FLNB, FLOT1, FLRT2, FLT3, FMO2, FMO3, FMR1, FN1, FNBP1, FNBP4, FNDC3B, FNTA, FOLR3, FOSL2, FOXD3, FOXD4, FOXD4L1, FOXF2, FOXN2, FOXN3, FOXO3, FOXP3, FOXR2, FOXRED2, FPGT-TNNI3K, FRMD3, FRRS1L, FRS2, FSHR, FST, FSTL4, FTH1, FUNDC2, FZR1, GABRA1, GABRA6, GABRB1, GABRG1, GABRG2, GAD2, GAGE10, GALM, GALP, GANC, GARIN5A, GARNL3, GART, GAS2L3, GATAD2A, GATC, GBP6, GCG, GCM2, GCNT4, GDAP2, GDF5, GDF6, GEMIN2, GFI1B, GFPT1, GFRAL, GGACT, GIGYF1, GIMAP8, GIN1, GINS1, GIPC1, GIPC2, GIT2, GJC1, GK, GLB1, GLB1L, GLCE, GLI2, GLIS1, GLOD4, GLRA1, GLRA3, GMCL1, GMFB, GMPS, GNE, GNG8, GNL2, GNL3, GNPDA2, GNPNAT1, GOLGA8H, GON4L, GP6, GPAT4, GPATCH1, GPATCH11, GPATCH2, GPATCH8, GPC1, GPC3, GPI, GPN1, GPR135, GPR155, GPR158, GPR171, GPR176, GPR19, GPR22, GPR33, GPR55, GPR6, GPR85, GPR87, GPRASP2, GPS2, GPSM2, GPSM3, GREB1, GRHL3, GRIK3, GRIP1, GRM1, GRM6, GRM7, GSDMB, GSDMC, GSDME, GSPT2, GSS, GSTA4, GSTCD, GSTM2, GSTO1, GTF2H2, GTF2H2C, GTF2H2C_2, GTPBP4, GXYLT1, GXYLT2, GZMK, H1-1, H1-2, H1-5, H2AC14, H2BC5, H2BW2, H3-3A, H3-4, H3C6, HAAO, HADHA, HAGH, HAL, HARS1, HARS2, HAVCR1, HBEGF, HBP1, HCK, HDAC8, HDAC9, HDDC3, HDIP1, HEATR3, HEATR9, HECTD2, HERC1, HES1, HEXD, HFE, HHIP, HIF1A, HIGD1C, HINT3, HIP1, HK2, HMCN2, HMGN2, HNF4A, HNMT, HOOK3, HOXA9, HOXB3, HP, HPGDS, HRH2, HSBP1, HSD17B11, HSD17B3, HSD17B8, HSF2BP, HSPE1-MOB4, HSPH1, HTR1D, HTR2B, HTRA4, HUS1, HYAL4, HYCC2, HYI, HYKK, IBTK, IDH3A, IER5, IFI35, IFI6, IFIT2, IFIT3, IFNA8, IFNK, IFT52, IFT54, IGDCC3, IGFBP1, IGSF23, IGSF3, IKBKE, IKBKG, IL10RB, IL17D, IL19, IL1RAP, IL27RA, IL2RA, IL31RA, IL4R, IL5, IMMT, ING1, INO80C, INPP5F, INTS6, INTS6L, IPMK, IPO8, IQGAP1, IRGM, ISL1, ISLR, IST1, ISY1-RAB43, ITFG1, ITGB6, ITPRID1, ITSN1, IVNS1ABP, IZUMO1R, IZUMO3, JADE3, JPH1, JRKL, KANK2, KASH5, KAT6B, KCNA10, KCNAB2, KCND2, KCNIP4, KCNK2, KCNK9, KCNMB1, KCNN3, KCNN4, KCNT2, KCNU1, KCTD1, KCTD13, KCTD16, KCTD2, KCTD21, KDELR1, KDELR2, KDM2A, KDM4C, KDM5C, KDM6A, KHDC4, KIAA0513, KIAA1143, KIAA1217, KIF14, KIF18A, KIF19, KIF23, KIF26A, KIF5A, KIF6, KL, KLF11, KLF7, KLF8, KLHL13, KLHL21, KLHL23, KLHL24, KLHL38, KLK15, KLRB1, KLRF1, KLRF2, KMT2A, KPLCE, KPNA1, KPNA3, KRT72, KRTAP22-1, KRTAP24-1, KRTAP27-1, KRTAP9-3, KTN1, KY, KYAT3, L1CAM, L3MBTL1, L3MBTL2, LACTB, LAIR1, LAMA2, LAMB1, LAMC1, LANCL3, LARP4B, LARS1, LAYN, LCNL1, LCP1, LDB3, LDHAL6A, LEKR1, LEPROT, LEUTX, LGI1, LGR4, LHFPL6, LHX1, LHX3, LHX4, LIMCH1, LIMK2, LIMS1, LIN7A, LINGO4, LINS1, LIPJ, LMNA, LMO4, LMO7, LMTK1, LMTK2, LMTK3, LNP1, LPA, LPAR4, LPIN1, LPO, LPXN, LRCH1, LRCH2, LRIT3, LRP10, LRP3, LRPPRC, LRRC18, LRRC30, LRRC31, LRRC36, LRRC41, LRRC43, LRRC75A, LRRD1, LRRN1, LRRTM2, LRTM1, LRTM3, LSM14A, LSMEM2, LUM, LUZP2, LUZP4, LXN, LYLDT1, LYNX1, LYSET, MAB21L1, MACO1, MACROH2A1, MAD1L1, MAGEA9, MAGEA9B, MAGEL2, MAGI1, MAGOHB, MAGT1, MAK, MALRD1, MAN1A1, MAP3K13, MAP3K7CL, MAP3K9, MAP4K3, MAP7D2, MAP7D3, MAPDA, MAPK10, MAPK9, MAPRE2, MARCKS, MARK1, MARK2, MARK4, MARS2, MARVELD3, MAST4, MAT1A, MBD1, MBLAC2, MBNL1, MBNL2, MCM8, MCM9, MCPH1, ME2, ME3, MECOM, MED1, MED12L, MED21, MED23, MED24, MED27, MED30, MEF2A, MEIG1, MEIOC, MEIS2, MEOX1, MEP1A, MESD, MET, METTL1, METTL23, MFAP3, MFAP3L, MFF, MGAT4A, MGLL, MGME1, MGST2, MGST3, MICU3, MIGA1, MIMS2, MINAR1, MINAR2, MINDY3, MIOS, MIP, MIS12, MIS18BP1, MISO1, MISP, MITF, MKRN3, MLLT1, MLX, MLYCD, MMAA, MMP12, MMP3, MMRN1, MND1, MNDA, MNMIP1, MOB1A, MOB1B, MOB4, MORC4, MORF4L1, MORF4L2, MOSPD1, MOSPD3, MPC1, MPP1, MR1, MRM2, MROH2A, MRPL13, MRPL16, MRPL22, MRPL48, MRPS14, MRPS15, MS4A1, MS4A12, MS4A15, MS4A3, MSANTD3, MSH4, MSMB, MSN, MSRA, MSX1, MT4, MTBP, MTCH2, MTCL2, MTCL3, MTERF2, MTERF3, MTF1, MTFR1, MTHFD1L, MTHFSD, MTMR1, MTNAP1, MTO1, MTPAP, MTR, MTREX, MTRF1L, MTSS1, MUC20, MUC22, MVB12B, MVD, MVK, MYADM, MYBBP1A, MYBL1, MYCBP2, MYD88, MYH1, MYH4, MYH6, MYH9, MYL4, MYNN, MYO19, MYO1A, MYO1C, MYO1H, MYRFL, MYRIP, MYSM1, N4BP2L2, NAA10, NAA30, NAA35, NAA40, NAALADL2, NABP1, NADK2, NADSYN1, NAE1, NAGPA, NAIP, NAP1L1, NAT8, NBN, NCALD, NCAPD2, NCAPG, NCAPH, NCBP3, NCF2, NCK2, NCKAP1, NCOA1, NCOA2, NCOA4, NCR3, NDP, NDST3, NDUFA13, NDUFAF4, NDUFAF6, NDUFB3, NDUFC1, NDUFC2, NDUFS1, NDUFS7, NEB, NEDD9, NEIL3, NEK10, NEK11, NELL1, NELL2, NFIB, NFRKB, NFX1, NFXL1, NFYB, NHEJ1, NID1, NIFK, NINJ1, NIPAL2, NIPAL3, NIPSNAP2, NISCH, NKIRAS1, NKX2-2, NLGN1, NMNAT1, NNT, NOA1, NOL10, NONO, NOSTRIN, NOTCH2, NPC1, NPIPB4, NPM3, NPTN, NR1D1, NR1H3, NR1I2, NR3C1, NR5A2, NRCAM, NRG1, NRIP2, NRN1, NRXN3, NSD2, NSD3, NSMCE4A, NSMF, NSRP1, NT5C2, NT5DC3, NTM, NTNG2, NTRK3, NUDT21, NUMB, NUP107, NUP133, NUP43, NUP98, NXNL1, NXPE3, NXPH1, NYAP2, NYNRIN, OAS1, OAS2, OAS3, OCIAD1, ODAD1, ODAD2, ODF1, ODF2, OGDHL, OGFOD1, OGFRL1, OLA1, OLAH, OLFM3, OMD, OOEP, OPN1LW, OPN1MW, OPN1MW2, OPN5, OR10A6, OR10H1, OR10W1, OR13F1, OR13G1, OR2T6, OR2W1, OR4M2, OR51E1, OR52B6, OR52L1, OR5D14, OR5T1, ORC5, OSBPL10, OSBPL2, OSBPL9, OSGIN1, OTOL1, OTUB2, OTUD1, OTUD5, OTUD6B, OVCH2, OVOL2, OXGR1, OXR1, P2RX2, P2RX3, P2RY12, P4HB, PABIR1, PABPC1L, PABPC1L2A, PABPC1L2B, PACC1, PACRG, PADI2, PAGE1, PAIP2, PALD1, PALLD, PALS1, PAN2, PANX1, PARD3, PARP15, PARP16, PARP4, PARP8, PARP9, PASD1, PASK, PAXBP1, PBRM1, PBX2, PC, PCBD1, PCCA, PCDH10, PCDH18, PCDH8, PCDH9, PCDHA2, PCDHB10, PCDHB13, PCDHB8, PCGF1, PCGF6, PCM1, PCMT1, PCMTD1, PCYOX1L, PDCD6IP, PDE10A, PDE4C, PDE5A, PDE6A, PDE6G, PDE7B, PDE9A, PDGFD, PDHX, PDIA3, PDIK1L, PDK3, PDK4, PDLIM3, PDLIM5, PDPN, PDSS1, PDSS2, PDX1, PDZD2, PDZD8, PDZRN4, PEAR1, PEG10, PET117, PEX19, PFKFB3, PFKM, PFN1, PFN4, PGAP4, PGBD1, PGGHG, PGLS, PGM1, PGRMC2, PHAX, PHEX, PHF12, PHF13, PHF6, PHF8, PHOSPHO2, PHTF1, PI15, PICALM, PIGN, PIGW, PIK3AP1, PIK3CA, PIK3CG, PIK3R5, PIMREG, PIP5K1B, PITX2, PIWIL3, PKIB, PKN2, PKP1, PKP2, PLA2G4A, PLAC8, PLAC8L1, PLCG2, PLCH1, PLCL2, PLD1, PLD5, PLD6, PLEKHA6, PLEKHA8, PLEKHG7, PLEKHM2, PLEKHS1, PLET1, PLK3, PLOD3, PLPP3, PLSCR4, PLTP, PMP2, PNKD, PNRC2, POGLUT3, POLR1F, POLR2B, POLR2C, POLR2I, POLR2M, POLR3B, POLR3E, POLR3H, POMT1, POMT2, PON3, POT1, POU6F2, PPBP, PPCS, PPDPFL, PPFIBP2, PPIL1, PPIL6, PPIP5K2, PPM1A, PPP1R13L, PPP1R1C, PPP1R3D, PPP1R9A, PPP2R5D, PPP2R5E, PPP3R1, PPP4R4, PPP5C, PPRC1, PRAF2, PRAME, PRAMEF1, PRAP1, PRDM13, PRDM8, PREPL, PRKAA1, PRKACB, PRKCH, PRKCSH, PRKD1, PRKG1, PRKRA, PRLHR, PRORP, PROS1, PRPF6, PRPS2, PRR23B, PRR3, PRRG3, PRRT3, PRSS12, PRSS37, PRSS58, PRUNE2, PSD2, PSG9, PSMB10, PSMB9, PSMC2, PSMC3, PSMC6, PSMD12, PSMD13, PSME3IP1, PSME4, PSTK, PTCHD1, PTGES3, PTGES3L, PTGR2, PTK2, PTPN12, PTPN21, PTPN5, PTPN7, PTPRG, PTPRM, PTTG1, PTTG2, PUM2, PWWP2A, PXK, PXN, PYGO2, QDPR, QPRT, RAB10, RAB17, RAB18, RAB19, RAB24, RAB27A, RAB31, RAB34, RAB36, RAB38, RAB3GAP2, RAB40B, RAB41, RAB43, RAB5A, RAB5B, RAB6B, RABIF, RABL3, RAC1, RAD17, RAD51AP1, RAD51AP2, RAD51B, RAD52, RAD54B, RAG2, RAN, RANBP17, RANBP6, RAP1GAP, RAPGEF5, RAPGEF6, RARB, RARG, RARS2, RASA1, RASA2, RASGEF1A, RASGRF2, RASGRP3, RASL11B, RASL12, RASSF5, RB1CC1, RBKS, RBM14, RBM15B, RBM24, RBM34, RBM4, RBM4B, RBM5, RBMX, RBP7, RBPMS2, RCAN2, RCOR1, RCOR3, RCVRN, RD3, RD3L, RDH16, RDX, RECK, REEP5, REG4, RELL1, REPS1, RERGL, RET, RETREG1, REV1, RFC4, RFTN1, RGL1, RGN, RGPD1, RGPD2, RGPD5, RGPD6, RGPD8, RGR, RGS14, RGS17, RGS2, RGSL1, RHBDD1, RHBG, RHD, RHOBTB1, RHOF, RHOJ, RHOV, RIC8B, RIGI, RILPL2, RIMBP2, RIMS2, RIOK2, RIOX1, RIPK2, RIPOR3, RMP64, RNASE12, RNASE6, RNASEH2B, RNASEH2C, RNASEL, RNF114, RNF130, RNF182, RNF183, RNF20, RNF208, RNF212, RNF222, RNF43, RNGTT, RNLS, ROBO4, ROPN1, ROPN1B, RORA, RPAP2, RPAP3, RPE, RPF1, RPF2, RPL10, RPL35A, RPL38, RPL5, RPL8, RPP21, RPRD1B, RPRD2, RPS12, RPS26, RPS4Y2, RPS6KA1, RPS6KA6, RPS8, RPS9, RPUSD4, RRAGA, RRAGB, RSAD2, RSPH14, RSPO1, RTCB, RTF1, RTL4, RTL8B, RTP1, RTP3, RTTN, RUFY1, RUVBL1, RWDD3, RXFP1, S100A16, S100G, S100PBP, S100Z, SAA1, SAA2, SAA2-SAA4, SAA4, SAE1, SALL2, SAMD3, SAMD9, SAMTOR, SAP18, SASH3, SATB2, SBDS, SBF2, SBNO1, SBSPON, SC5D, SCARB2, SCGB1D1, SCGB1D2, SCGB1D4, SCGB2A2, SCMH1, SCML4, SCN11A, SCN7A, SCN8A, SCN9A, SCRN3, SCUBE3, SCYL2, SDAD1, SDC2, SDE2, SDR16C5, SDR42E1, SEC11C, SEC22B, SEC24B, SEC31A, SEC62, SEL1L2, SELE, SEMA6D, SEPHS1, SEPHS2, SEPSECS, SERPINA12, SERPINB2, SERPINB8, SERPINC1, SERPINI1, SESN2, SESTD1, SETDB1, SETX, SEZ6L2, SF3A3, SFPQ, SFXN5, SGCB, SGMS1, SGO1, SH2D1A, SH2D1B, SH3BGRL, SH3BGRL2, SH3BGRL3, SH3BP4, SH3D19, SH3GLB2, SH3RF3, SHANK2, SHC1, SHC4, SHCBP1, SHISAL2A, SHOC2, SHROOM1, SIDT2, SIGLEC14, SIM1, SIRPA, SIRPG, SIRT3, SIX3, SKP1, SLAIN2, SLC10A3, SLC11A2, SLC13A3, SLC16A12, SLC16A14, SLC16A9, SLC17A5, SLC18A3, SLC22A15, SLC22A2, SLC22A24, SLC22A31, SLC24A5, SLC25A1, SLC25A10, SLC25A21, SLC25A42, SLC25A46, SLC25A51, SLC25A52, SLC28A3, SLC29A3, SLC2A14, SLC2A3, SLC2A8, SLC2A9, SLC30A7, SLC35A1, SLC35A5, SLC35C1, SLC35G1, SLC39A7, SLC39A9, SLC40A1, SLC44A2, SLC44A5, SLC4A3, SLC4A5, SLC4A8, SLC5A6, SLC61A1, SLC6A13, SLC6A15, SLC8B1, SLCO1A2, SLCO1B1, SLCO1B3, SLCO1C1, SLCO3A1, SLFN5, SLITRK4, SLITRK5, SLMAP, SMAD1, SMARCA2, SMARCA5, SMARCD2, SMC4, SMC6, SMIM19, SMIM5, SMIM7, SMKR1, SMN1, SMTNL2, SMYD3, SNAP23, SNAPC4, SNCA, SND1, SNRNP40, SNTG1, SNTN, SNW1, SNX16, SNX17, SNX22, SNX4, SNX6, SOBP, SOCS2, SORBS2, SORCS2, SPAG1, SPAG17, SPAG8, SPAM1, SPARCL1, SPATA12, SPATA17, SPATA18, SPATA24, SPATA31F1, SPATS2L, SPCS2, SPECC1L, SPG21, SPIDR, SPIN3, SPIN4, SPINK9, SPIRE1, SPMIP5, SPMIP9, SPOCK2, SPTSSB, SRA1, SRPK2, SRSF6, SSB, SSBP3, SSTR1, SSTR3, SSU72, SSX2, SSX2B, SSX3, SSX4, SSX4B, SSX5, SSX7, ST3GAL1, STAP2, STARD13, STEAP2, STEEP1, STIP1, STK3, STK31, STK32A, STK33, STMN1, STMND1, STMP1, STRADB, STRN3, STS, STX11, STX12, STX5, STX7, STXBP5L, STXBP6, SUCLA2, SUMO1, SUN3, SUPT20H, SUPT5H, SUSD3, SUV39H2, SUZ12, SYCP1, SYDE1, SYF2, SYNDIG1, SYNE3, SYNGR2, SYNJ2, SYNPO, SYNPO2, SYT16, SYT2, TACC2, TAF11, TAF12, TAF15, TAF1C, TAF4B, TAGLN3, TAL1, TAPT1, TARBP1, TAS2R19, TAS2R8, TAT, TBC1D12, TBC1D22A, TBC1D32, TBC1D7, TBCK, TBL2, TBX1, TBX10, TBX19, TBX20, TBX21, TBX5, TBX6, TBXA2R, TCEA2, TCEAL7, TCEAL8, TCEAL9, TCF25, TCFL5, TCHHL1, TCP1, TDRD5, TECTB, TEDC1, TEKT2, TENM2, TERB1, TERB2, TES, TEX13B, TFAP2A, TFDP1, TFPI2, TGDS, TGFB3, TGIF2LX, TGIF2LY, THADA, THAP6, THBS2, THRA, THRAP3, THRB, TIMM22, TIMM50, TIMP4, TJP2, TK1, TKTL2, TLCD4-RWDD3, TLE1, TLK1, TLN1, TLR1, TLR5, TMBIM1, TMED10, TMEFF2, TMEM106A, TMEM114, TMEM115, TMEM131, TMEM140, TMEM145, TMEM150A, TMEM150C, TMEM170A, TMEM176B, TMEM182, TMEM196, TMEM198, TMEM200A, TMEM202, TMEM217, TMEM218, TMEM245, TMEM39A, TMEM42, TMEM47, TMEM50B, TMEM59, TMEM62, TMEM67, TMOD1, TMPO, TMPPE, TMPRSS11D, TMPRSS11F, TMPRSS12, TMSB10, TMT1A, TMTC1, TMX3, TNFAIP8, TNFRSF14, TNFSF11, TNFSF13B, TNNI3K, TNP2, TNPO3, TNRC6B, TNS1, TOB2, TOMM20, TOMM34, TOP1, TOP3B, TOX3, TP53I13, TP53I3, TP53INP2, TPD52, TPI1, TPM1, TPP2, TPPP, TRAK1, TRAPPC13, TRDN, TRHDE, TRIM37, TRIM39-RPP21, TRIM52, TRMT2B, TRPC4AP, TRPC5, TRPM6, TRPM7, TRUB1, TSC1, TSGA13, TSHZ3, TSNAX, TSPAN1, TSPAN32, TSPAN4, TSPAN8, TSSK1B, TTC17, TTC7B, TUFM, TUT4, TWF1, TWIST1, TXNDC5, TXNL4B, TXNRD2, U2SURP, UBA52, UBASH3B, UBE2B, UBE2I, UBE2J1, UBE2Q2, UBR1, UBR5, UBTD2, UBXN1, UBXN10, UBXN4, UCHL5, UEVLD, UGT1A7, UGT1A8, UGT1A9, UGT2B15, UGT2B17, UGT3A1, ULK2, UMPS, UNC119B, UNC13D, UNC50, UNC5C, UNKL, UPK2, URB1, UROS, USB1, USP16, USP25, USP27X, USP28, USP33, USP40, USP43, USP45, USP5, USP51, USP53, USP6NL, UTP14A, UTP14C, UTP23, UTP6, UTRN, UTS2B, UTY, VAMP1, VAMP3, VAMP5, VAMP7, VAMP8, VAT1L, VAV2, VCF1, VEZT, VGLL4, VIP, VLDLR, VMA22, VMP1, VNN2, VPS26B, VPS26C, VPS35L, VPS50, VPS9D1, VRK1, VRK2, VSIG10, VTCN1, WASF2, WASHC4, WASHC5, WASL, WBP11, WBP1L, WDR44, WDR45B, WDR46, WDR47, WDR55, WDR7, WDR73, WDR76, WDR83, WDR87, WFDC8, WHR1, WIPF1, WIPI2, WNT5B, WNT6, WSB1, XAGE3, XAGE5, XDH, XIRP2, XPR1, YAF2, YEATS2, YJU2, YLPM1, YPEL2, YTHDC1, YWHAG, YY1AP1, ZBED6, ZBTB24, ZBTB26, ZBTB37, ZC2HC1C, ZC3H12A, ZC3H8, ZCCHC14, ZCCHC8, ZDHHC11B, ZDHHC24, ZDHHC6, ZFAND1, ZFAND3, ZFAND4, ZFAT, ZFC3H1, ZFP30, ZFP36, ZFP36L1, ZGRF1, ZHX2, ZMAT4, ZMYND19, ZMYND8, ZNF106, ZNF141, ZNF197, ZNF200, ZNF226, ZNF23, ZNF236, ZNF24, ZNF253, ZNF267, ZNF280B, ZNF281, ZNF287, ZNF300, ZNF391, ZNF45, ZNF486, ZNF500, ZNF506, ZNF517, ZNF518A, ZNF521, ZNF529, ZNF550, ZNF573, ZNF587B, ZNF607, ZNF608, ZNF619, ZNF622, ZNF626, ZNF639, ZNF654, ZNF662, ZNF664, ZNF697, ZNF705A, ZNF706, ZNF708, ZNF71, ZNF732, ZNF780A, ZNF780B, ZNF790, ZNF792, ZNF800, ZNF816, ZNF821, ZNF827, ZNF841, ZNF844, ZNF850, ZNF880, ZNF891, ZNF90, ZNF93, ZNG1B, ZNRF1, ZP1, ZP4, ZPBP, ZRSR2, ZSCAN2, ZZEF1
Column: 204_2016_1668_MOESM3_ESM.xlsx-miR-182-5p-has-miR-182-5p
Caption: Supplementary material 3 (XLSX 401 kb)

Genes (50): ACOX2, ANLN, ASPH, ATP1A2, AURKA, B3GALT2, BARD1, BCAP29, BCL11A, CD36, CDK1, CDKN2C, CENPN, CENPU, COL13A1, COX6A2, FAM13A, GAS2L3, GEMIN2, GINS1, GPR22, HDAC9, KCNIP4, KIF14, KIF18A, KIF23, LDB3, MIS18BP1, MND1, MYBL1, MYH6, NBN, NCAPG, NCAPH, NFIB, PIMREG, QDPR, RAD51AP1, RAD54B, RANBP17, RCAN2, RORA, S100A16, SEMA6D, SHCBP1, SMC4, TK1, XIRP2, ZFP36L1, ZNF850
Column: 204_2016_1668_MOESM3_ESM.xlsx-miR-182-5p-Unnamed_1
Caption: Supplementary material 3 (XLSX 401 kb)

Paper: PMC5104806 (part 2 of 7)
